Paper: PMC9388360
Source: Rummagene, which extracts columns of genes from supplementary tables. Genes are given as human symbols even where the study used another organism, and not in the table's order.

Column: 40101_2022_Article_305.nxml--Unnamed_6
Caption: as 1.5 kb upstream and 0.5 kb downstream of a transcription start site (Fig. **2**)  Protein-coding genes in the top 100 combined rank of all autosomal genesGene symbolPM20D1GSTM5RAET1LRNF135NUDT12TRIOBPNRIP2CHD2BOLLPDE8ASTMN1PRSS22TSPAN3DPP9MFSD14BSLC17A9ITGB1SLC16A11SORDNUDT4BIZUMO2TSPYL5TRMT12PABPC3G0S2SULT1A1XPARPL22ATG4CMARVELD2RFPL2NEIL1OOEP
Genes (12): KLHL17, SPTBN4, PM20D1, NICN1, DDX43, WNK2, ENGASE, PKNOX2, WDR27, CDH15, PTPRN2, TMEM232

Column: 40101_2022_Article_305.nxml--Unnamed_0
Genes (33): RNF135, TSPYL5, SLC71A2, PDE8A, RAET1L, TRIOBP, NEIL1, SULT1A1, PRSS22, XPA, PABPC3, NRIP2, NUDT4B, TYW2, PM20D1, RFPL2, STMN1, SLC16A11, GSTM5, SLC17A9, IZUMO2, MARVELD2, BOLL, OOEP, RPL22, CHD2, DPP9, SORD, ITGB1, G0S2, NUDT12, ATG4C, TSPAN3
